Paper: PMC9768497 (part 6 of 8)
Gene lists read by software from the paper's tables and supplementary files (Rummagene). Names were converted to human gene symbols, whatever the organism studied; row order is not kept.

Column: Table1.xlsx-S1-Unnamed_7
Caption: Click here for additional data file
Genes (2272): NDUFB1, TBC1D17, HJURP, SLC4A8, DBP, CDH5, BKGD, FGF1, CXCL6, IL18R1, ZNF599, ATP2A3, TMEM175, P2RX4, PTGER2, PMVK, TBC1D22A, PPA2, ADAMTS3, DNM1, XKR4, H3C6, IP6K3, ARHGEF1, CCDC154, TDRKH, STS, UQCRC2, MAP7D3, GMDS, VPS16, CD14, TGFBI, CENPE, ARMC6, SPTAN1, SCRN2, C1QTNF6, RALGPS2, THAP2, NPAS4, CLIC6, RHOBTB1, SNCAIP, ADAM22, C21orf58, RAD51B, POU5F1, ECT2, SLC35B3, RBM47, SGSM2, XRCC4, FBXL17, ORC3, SLC39A13, THAP8, BEND6, KRT7, RARG, RUMY1, CENPF, SLC22A3, ELOVL6, SLC45A1, LRRK1, PIGU, CRYBG1, CHEK2, RNF207, CPT1C, EVI2B, NTHL1, ABTB1, SLC35B2, CCDC191, PDHB, MFN1, MCRS1, TIMM17B, C5, TTC3, KIF18A, CAP2, SOX12, RTKN2, CHURC1, PDE1C, DIAPH3, C8orf88, SIGIRR, FIG4, MRPL48, VPS29, HAPLN3, WDR19, CLMB, HFE, DPAGT1, HPS1, MPI, ESCO2, PARK7, CLIP4, MEX3A, CAPZB, RTL8C, AFG1L, TBC1D5, NR1D2, LSS, HDGFL2, DNAAF11, TSPOAP1, SLC17A5, RBBP7, RAB24, TMTC2, SRR, EBF4, SPMIP4, TPM4, VEPH1, NECAB1, THEMIS2, ANP32A, INO80E, TSNAXIP1, PGCKA1, HOXA3, RPAIN, IFI35, FCGRT, ABCA3, DCAF11, NPEPL1, CLTCL1, PAQR6, MYH14, NDC1, FBXO48, HMBS, APOE, NDUFS8, ZNF771, GXYLT2, PTGFR, ANKRD10, TMEM218, EBPL, PLA2R1, AKR1B1, IMPA2, IFT20, LRRC20, AP3S2, ATG7, FRK, ENPP2, CBX3, LUM, WDR62, XYLT1, HSPA5, EPHB2, SAP30L, COPS6, FYB1, NT5E, FAP, YIPF5, C2orf68, GNG7, PRKAR1B, LMBRD1, AXL, AOAH, GPSM3, GULP1, TUBD1, PDLIM2, SREBF2, SLC25A42, LCA5L, ARHGAP33, PCSK1N, ANP32E, PGP, ROMO1, ZNF428, FAHD2A, NDRG3, ID1, TLL1, NFKBIL1, COQ5, NBDY, POLR3E, ZBTB12, ACOX3, ALDH16A1, TTC8, MKI67, MRPL28, AGBL5, C4orf33, GLT8D1, NIPSNAP1, ENGASE, OXTR, SORBS2, LFNG, REEP1, LAMA3, HOXA2, SLC25A4, MYPN, GGT5, WFDC3, APCDD1L, JMY, U2AF1L4, FAM114A1, NAGLU, PIGB, CORO6, CCDC57, MEST, RCN3, COLEC12, H2BC17, GRIK1, PLK1, AHRR, CCNB1, NUTM2B, TMEM119, KLHDC4, TRPC1, TMEM237, MTERF2, ZNF627, UROD, RHBDL1, DMAC2L, NUTM2D, PC, SH3RF3, SPTLC3, NFU1, SHCBP1, GLIPR1L2, COMMD3, TMEM71, TMEM156, SLC16A2, KIF20B, HEXD, HMGN3, DEPDC1, STARD4, COQ10A, PRR7, REC8, COMMD4, SNF8, CCL2, KCNE5, METTL4, ACSS2, NUBPL, DACH1, BBOF1, ST3GAL3, FOCAD, UQCC3, FAABTP, ZNF555, ECI1, TFB1M, GARIN1A, PFDN6, ROBO4, BRD8, PALM, MYOCD, GSN, ATG10, LYG1, CDH2, CA8, ZFTRAF1, TLCD2, SLC29A4, ETFB, GHDC, TAF8, DYRK4, ELP4, FOXO4, CFAP69, FBXO15, PPM1M, TMTC4, MTCH2, TRIM16, TNFRSF9, DYSF, TCP11L2, CITED4, CENPI, C3, LSM10, TMEM107, TCF25, PTDSS2, TMEM205, PIERCE1, ARMCX3, GALT, DMPK, PIERCE2, ST6GALNAC5, THBS3, TAB1, KRCC1, MRPS33, TTC32, PNRC1, SOD2, GRIK2, PDE7B, ADAMTSL1, RWDD2B, PDE6D, TWIST2, SDF2L1, COL4A2, CDC20, TRIB2, ARPIN, SAMHD1, TSR3, SERPINB1, CRELD1, APOLD1, DLX4, CORO7, FAM234A, PPP2R3B, UFSP2, SPIN2B, LMAN2L, GRIK5, CCDC102A, PLD1, TACC3, SORT1, HMG20B, KIRREL3, ECH1, DAW1, SAPCD2, PAM, BAHCC1, GATD1, BTD, C1GALT1C1, CIP2A, MUS81, STEAP3, STUB1, NUP107, GPR137C, LAMA5, CLCN6, MYLK, GRIPAP1, POLN, METTL25, UBE3D, PLK4, HP1BP3, COX8A, ERCC6L, SWSAP1, VKORC1, EFNA1, DRC12, SMYD3, USP5, FBXO43, EFCAB11, GPR155, TMEM187, ZNF608, NDUFB7, PIGK, RSPH3, HPF1, GABARAPL1, PURG, HSP90B1, KIFC1, TPM2, ACBD7, HEXIM2, BCAS3, UGGT2, SMC4, UBE2S, PRKCA, TRPM4, HDAC6, BUB1B, CCDC85C, TMEM14A, RSAD1, MINAR1, RCCD1, FZR1, KYAT1, ZNF546, NPIPB15, ALKBH7, MANEA, ST3GAL5, SNAPC5, PIEZO2, ARHGDIB, NDUFB5, ARL17B, KATNIP, SMPD2, ARL3, SHARPIN, PTRHD1, CCDC170, NDUFS2, FANCL, DHFR, LAMTOR4, COL5A1, SPC24, HEBP2, MEOX1, BBIP1, ZRANB3, DNAH5, FBXO16, SMIM30, HOOK2, SLC12A8, IAH1, MRPS27, RASGRP3, C17orf100, PPIL6, VAMP4, TRMT61B, TMEM143, BIRC5, EDIL3, CTSO, ACTG2, ARMCX1, PPOX, GSTA4, SEMA6C, GPR176, BORA, GPX3, BIN3, SRSF3, COL8A1, FDPS, ANAPC16, GABARAPL2, GABRE, CAT, C5orf24, FIS1, QPCTL, P2RY6, CASP9, RACGAP1, ACAT1, ITGA1, IFI27L1, NDUFAF3, ARHGAP19, ZWILCH, KRT80, ZNF358, USP40, BRCA1, CRY1, KCNAB3, KATNAL2, NOX5, TXK, RTN4RL2, BET1, C1S, SMIM14, MRPS14, CLHC1, TSPAN2, IL18, RILP, UBE2L6, FASTK, FYCO1, NUSAP1, EME1, C4orf46, NDUFB6, NICOL1, LZTFL1, TSPAN15, IL17RC, CUEDC2, PDGFRL, AMPD2, SLFN5, ARHGAP11A, HDAC4, TRIM62, ALCAM, IQSEC2, TMEM169, TSEN15, TSPO, REEP6, MED11, BABAM2, IFT88, VWDE, PIGBOS1, LPCAT4, LIN52, CCNG2, ALX4, HSCB, OPN1SW, PPP1R9A, SHTN1, KNL1, MITD1, REXO2, KCNT2, SUMF1, TMEM132A, BORCS6, TXNDC15, YIPF2, EPM2A, KIF22, EXOC6, ZSCAN5A, L1CAM, FADS2, LRSAM1, SERPINB6, SARAF, TBKBP1, CEP70, MCCC1, SREBF1, ENDOG, TRAPPC13, SLC44A5, ALG14, IRF3, VPS35L, ALPK1, PLIN3, FGGY, TMT1A, RIMS3, LZTS3, DDO, C1orf56, TMEM53, NDC80, ERBB3, PROS1, MYOM1, LARP6, LIMD2, H2AC6, AMY2B, TMTC1, POLA2, NUDT16, TIPE1, NCAPD2, EFNB3, CCNA2, GALNT10, RASGRF2, ROBO3, HOXB8, GNPTG, MYL6, ZNF395, WDR54, CPS1, PEMT, PGM1, NRK, FOXD4L1, GCA, LDLR, CCDC169, XRCC2, ARL16, NUDT6, CFAP263, PICK1, IFITM1, SYTL3, APEH, TEF, PMM1, PDGFRB, NUP37, MICOS13, PLEKHJ1, CCBE1, KLHL22, VEGFB, GAA, SGO2, CFL2, BEX1, NMRAL1, CCDC77, ZNF830, HECW1, ZNF572, ABI3, PHOSPHO2, DDAH2, ACTR1B, PIGQ, SULF1, FAM216A, BTN3A3, SNX17, SHF, NAT14, HACL2, CZIB, NR2F2, CRAT, ZNF8, HSPE1, SLC35D2, TOM1L2, ICAM5, PPIL2, ADAMTS2, ZNF517, SIPA1, TRABD, TCAP, POLR2J3, TRIM41, RUMY3, NCF2, GJC2, ATF7IP, HCFC1R1, FDFT1, ZNF726, SHMT1, ZSCAN31, PGGHG, SYNGR2, ZER1, KATNB1, SMC2, RAD21, AURKB, HSF4, EPHA5, PTOV1, H6PD, PCCA, CHST12, ARTN, DNALI1, CSDC2, DPYSL3, CREB5, TPM1, OXLD1, MIEN1, DNAI7, CDCA8, ANKS3, GSTM4, MYEF2, CMKLR2, NES, TPGS2, GTF2IRD2B, OLFML2B, CENPN, ANKRD16, STAC3, CYB561A3, TMEM42, NEGR1, EXOC4, FAM162A, NOVA1, BRI3, FZD7, LANCL1, TLE6, NME7, EIF2D, LMF1, TECPR1, CEP55, POLD1, SEMA3A, FBXW4, MTRF1, XTBD1, NALCN, ZCRB1, SPACA9, USP13, ITGAE, CHTF18, CPPED1, ZKSCAN3, RAB26, SPN, POLG2, SDK1, PJVK, NLGN1, CTPS2, SLC25A35, DHCR7, OPN3, NR1H3, UQCC2, PCBD2, GLRX, PEX11A, IDH3G, PGLS, RNF141, ODAD2, GEN1, B3GAT3, P4HA1, MKS1, ARL4A, UBOX5, SEMA3E, AMN1, ZNF185, WASHC2C, SYCP2L, SLC1A1, MMP24OS, TRIP13, PTMS, CCDC28A, ACO1, HDGF, ATP7B, FBXW9, FKBP7, SHISA4, OSGEPL1, B9D2, EFEMP2, DPCD, NPDC1, KLC4, DMAC1, LRBA, CPM, ATM, CD151, PEPD, CFAP119, PNISR, PTGR1, RNF145, LOXL1, NARS2, ARSG, H2AZ1, PTPA, MAFK, NOG, LNP1, C14orf93, SSU72, KIAA0319, H2AX, MZT2B, SLC25A27, VAMP2, ZBTB3, HAUS8, RSBN1, CAPS2, TRAPPC1, USP44, SPAG7, ZNF117, TMEM219, TTLL1, PPP1R26, ZHX2, P3H3, MXD3, MRPL24, MAP4K2, DYNC2I1, PHF23, TEDC2, MIIP, IFI27L2, KNSTRN, PCBP3, TRNP1, DPH5, GLRB, DHTKD1, FAM133A, DENND10, MYZAP, BDH2, DPY19L3, PPP1R16A, KIF7, RHOU, PNMA2, PRR16, TFPI, BRIP1, CFAP91, FAM20C, JPH2, NUF2, YBEY, CAPS, AP1G2, CLIP3, PPP1R3E, BCL2L12, C5orf34, PRSS23, CBX5, P2RX7, RSRC1, MAP3K8, ZCCHC24, SLIT2, CRISPLD1, COL18A1, CDK19, GTPBP2, ATP5PO, ADAM9, VNN1, SYTL5, C1QTNF2, RBMS2, SNAPIN, MED25, IL4I1, HBP1, ECSIT, ADISSP, LUC7L3, DCXR, ADAMTS10, SEMA6B, HOXB9, STX10, LMTK3, ZC3H12B, PLEKHG4B, GSTK1, DCAF6, CREB3L4, SSTR1, MAPK10, MAP2K5, RPUSD3, HIKESHI, DAPK2, HAGHL, TPX2, BTN3A2, CHD3, DHX32, ARHGEF25, CENPA, RRAS, HMGCL, RILPL2, IFT122, LAMB1, PSMB10, ORAI2, NSUN7, CCNB3, TM7SF2, IQGAP3, STK32C, SPAG5, LSM5, RPRD1A, REEP5, SKIC2, CHRDL1, SYMPK, THAP10, HMCES, NAGPA, RNF123, ATXN7L1, CCDC40, ANAPC11, FAM117A, MRPL43, KRT10, EIF2B1, SERAC1, SSTR2, GNAO1, FBXO9, MPDU1, SLC35D4, DEPDC1B, SLC25A23, GPC6, ZNF500, CNPY4, CTIF, SALL2, ADAM21, EFHC2, PGS1, UFC1, BAD, SMARCA1, MOV10L1, ATAT1, CCDC102B, TTC31, RUMY4, WDR13, KCNMB4, SLC38A12, SPACA6, COPZ1, ZNF174, ATXN10, CDC42EP5, CYB5A, CARD8, TUBA1C, ATF6B, HIBADH, ALOX5AP, AJUBA, FAM167B, CRYL1, SVBP, PECAM1, GFRA1, TMEM126B, SPATA17, TANK, BBS12, ADAMTSL3, TOP2A, C12orf60, C1QTNF3, STMN1, CCDC107, SRI, AK9, SGO1, SARDH, TMEM91, PNKP, ASPM, GALNT6, DXO, RECK, HSD17B11, ZCWPW2, SNORC, SWT1, COL24A1, TMUB2, CETN3, EVI5L, ARHGAP18, LEPR, ZNHIT1, GPRC5B, GLIS1, PHF19, IDH1, DHRS4, EVA1C, IL31RA, TUBGCP6, STX4, ID4, RFC4, NUP35, MELK, PIP5KL1, CKS2, NFKBID, CCDC190, CCDC18, PLD2, PAN2, ASIC1, TTF2, FAM227A, TTK, TPCN1, C11orf68, GALM, SPAG16, PAQR8, TXNDC12, SKA3, CADM3, DNAAF2, DPYD, ARL14EPL, PIANP, BEX3, TCEA2, AKR1A1, CD9, PCDHB10, ZFC3H1, ACCS, GBP5, COA3, BCAT1, JADE1, SCARA3, GPR39, AGFG2, OTUB1, SSNA1, C6orf141, RFX5, VCF2, TSEN34, CDC25B, DOP1B, TMEM269, NAPRT, NRSN2, BTBD2, DTWD2, OCLN, COMMD8, ANLN, FCSK, LY6G5C, DBI, EBP, ITGB3BP, NSMCE1, ACTR3C, GATB, PCDHB5, SH2B1, CEP128, CERKL, MISP, FKBP11, IFT57, BCAM, TUBB2B, PIGN, TMEM170B, SAMD11, ZFP2, CCDC106, CWF19L1, MAGI2, ST6GALNAC3, STX8, STAC2, OBSL1, MFSD12, CYP2U1, CUTA, CDCA3, DNM3, FOXM1, CPA4, PAX6, WFS1, DIMT1, NMRK1, RABAC1, NDUFA2, KBTBD11, IFIT1, ZNF784, TSLP, MYOF, SLC35F3, PIN4, TMEM232, PAQR5, SMAD6, WDR97, RUFY1, ZNF251, PKN1, AP1M2, DRAP1, CCDC25, DHRS3, ID3, ING4, CRYGS, CDK10, MRPS21, C15orf40, MND1, HES7, SLC66A3, MX2, UBA3, ALDH4A1, BMERB1, ABCB8, CRMP1, TMSB4X, METTL23, POMT1, KYAT3, PABIR2, ZNF554, ARNT2, GBP4, PARP4, JDP2, SLC22A4, COQ2, ADGRB2, PPM1B, TTC23, CTSF, ZNF653, CRYZ, CTF1, DNAI4, KDELR3, ADD3, NME4, JUP, DNASE1L2, NUCKS1, ARGLU1, CEBPD, CAMKMT, KIZ, GDPD1, TMEM60, COL1A1, MYRF, RPH3AL, TRIOBP, SS18L2, FZD2, NPM3, ERMAP, PIF1, REPIN1, DMD, RGL2, AP2A1, MEIS3, CD47, IQCH, MFSD1, IFT81, RECQL5, LRRC8D, ZC3H12D, H4C8, GSDMD, CCNA1, MOXD1, FIGN, GGPS1, PRR11, CUL4A, PMF1, PIH1D1, YPEL1, GMPR, EVL, OSCP1, TRPM2, CYS1, ZMYM1, KLHL24, NRBP2, CCDC180, CD99L2, CFH, SLC44A2, IL11RA, MEGF6, C3orf18, ABI3BP, PATJ, GOLM2, ZNF580, CDK1, CABLES1, DOCK1, CCDC150, TTLL11, BCKDHB, DISC1, ARMC9, TMCO4, STRADB, KIF15, ERLEC1, NIPSNAP3A, DYNLT1, SH3BP1, DBNDD1, ENTPD1, MIS18BP1, MRC2, WDR31, PCED1A, UBAC2, TBC1D9B, RTN2, POC1A, NAA38, BEAN1, SKA1, DACT1, THYN1, IGIP, SPATA1, KIF4A, STIL, HAUS5, DLG3, TUBA4A, PPP2R5C, ACAD10, KIAA0319L, LOXL3, AGL, CHCHD6, ERLIN2, NUDT16L1, AURKA, PLEKHO1, AIFM1, TGFB2, AK5, LXN, RALGPS1, ATG4C, CDKN1B, TMEM256, SIM1, WBP1, MYPOP, CHCHD7, STK11IP, TSPAN19, FILIP1L, VPS9D1, GTSE1, RLN2, FAM135A, ZMYM3, PAK3, SAMD4A, SLC35A1, BBS2, ECHDC2, LRP8, NBEA, CARF, SPATA24, FBXO10, LRRC27, COG4, DNAAF10, HID1, ERGIC1, D2HGDH, SCG2, PTGES, SUPT3H, RFNG, RAB40A, PIGZ, SUGP2, EXD3, CDK5, CCDC80, CILK1, ISCA2, BNC2, RASSF9, CFDP1, SATB1, PKP3, TCEAL1, ENOX2, SSC5D, MMP7, PCED1B, CDCA5, FOXD4, ZNF763, ZNF512, EFHC1, ANXA6, CHCHD5, CCDC28B, SLC41A2, MCOLN1, TBC1D16, AKTIP, MIPEP, RFXANK, FAM229A, SORD, OTOGL, AZIN2, MTX1, METAP1D, INCENP, ZBTB22, MUC1, BEND7, IL34, SYT11, TLR2, RAB13, FANCD2, URM1, ZNF385D, FIBCD1, ACTR3B, CEP43, TRMT2B, ARMCX2, ZBED11, MYH15, GRK5, CCNB2, PRMT2, GEMIN2, MSRB3, NDUFA1, AHCYL1, VASH1, KLHDC2, MPLKIP, DZIP3, GNMT, KIF18B, ARL14, POLR3GL, TSFM, EXTL2, CENPK, RDH11, GMPPA, RGS9, TPGS1, DNASE1L1, FAHD2B, TLE2, SPEG, DTX3, MXD4, TXNRD2, NFATC4, DPP4, MAGI1, SLC50A1, EFEMP1, RPA3, ADAM8, UNC50, PECR, HMGN5, SNAP23, TPD52, FAM229B, NOSTRIN, FKBP3, INSIG1, ATP10B, PFKM, TCTN2, RHNO1, JAM2, GPR162, SCN5A, SLC9A9, BBS9, LRTOMT, DCAF8, LYRM7, ZNF579, HHIPL2, SHFL, ATP5MF, RNLS, TMEM44, TMEM123, NEK6, PIMREG, GPR173, FBXW8, ANKDD1A, KIF11, IFT74, APOL1, ZSCAN16, CCDC92, DPY30, DNPH1, STK33, AAAS, CALCOCO1, BUB1, VAT1, NSMCE4A, LRRIQ1, ITGAV, C1orf53, PSEN2, UBE2C, OIP5, OR2I1, FBXO5, FGF17, H2BC5, KPNA2, LOX, SHISAL1, PCDHB14, ASAP3, CAVIN3, BMF, CCDC61, H2AJ, MIF4GD, HTRA1, ITGA7, ACAT2, CNRIP1, XRCC1, FLYWCH2, STX1B, CAB39L, SIRT5, GBP2, RHBDL3, CDK15, TRHDE, FOXRED1, GFAP, HASPIN, SMIM19, TMEM150A, SVIP, MOGS, NPAS3, RNF170, DYNLT2, TENM2, C5orf15, DLGAP5, SAMD10, PARPBP, ZNF839, IFIH1, NAXE, CSTPP1, HMMR, BMPER, PRRT2, TMEM184A, ROS1, MACROD1, PLGLB1, CHRNB1, NIPAL2, PPARG, PLEKHA4, NUDT2, TMBIM4, ATP5IF1, TRIM6, ALDH2, GTF2IRD2, ALPK2, CYP1B1, DPM3, SLC26A4, TIMELESS, KIF9, CAPN5, CKAP5, CNTROB, GABRA3, SASS6, MRPS34, HR, HNRNPH2, GSDMB, GLS, SMKR1, APLF, OGFOD3, TROAP, SLC75A1, MPG, CEP126, SKA2, ANPEP, IRAK3, MSRB1, KLF17, RPL22L1, GMPR2, GRIN2A, EXPH5, MSC, TADA3, TSTD3P, PRAF2, ANTXR1, SCX, ASB9, CLCNKB, COL15A1, MAP2, TMEM52B, MILR1, ARHGEF6, LAPTM4A, BPHL, FAM149B1, SLCO2A1, MMACHC, RNFT2, CDKN2C, FSD1, DNAJC28, NEK11, PCID2, TRMU, SCP2, PDSS2, SLC29A2, PPARA, TRIM69, VPS33A, EML6, HEMK1, SUCLG2, MEGF8, TRIM59, GLB1L, ATP8B3, MLPH, WASF1, VAC14, ERCC2, COMMD9, DHRS4L2, SIX4, MRPL33, JTB, TAGLN, IMMP2L, BIRC2, OASL, ZFYVE28, CREB3L1, CYBA, CSPG5, TMEM129, RSRP1, OMA1, ATP5F1A, STAP2, ACADSB, WASHC3, ARL6IP1, VMA22, SLC12A5, RGS11, NTNG1, COX6B2, MSRB2, LPCAT2, NDUFV1, SERINC2, SPATC1L, BHLHE41, LIMK1, NTN4, COG6, CNIH3, ATP5F1C, PINK1, ACBD4, MBNL2, TMEM67, SRSF5, CCDC157, LARP7, SLC25A1, DNAJC19, DBN1, RABL6, TUBB, STXBP4, HSD17B6, FBXL15, ASAH1, KLF9, KRT18, DRC10, ATP5MC1, METTL25B, LEPROT, GPRIN3, SHC3, CLDN18, DGLUCY, HEXIM1, UQCR10, PEX11B, UACA, SIRT3, SMS, DCTN2, H2BC11, SLC25A10, ASF1B, LAMB2, PSMD10, FKBP1B, DNAH6, COPG2, ACOT8, SLC2A11, TMEM242, AMDHD2, TMEM217, HOMEZ, IFT52, PRKACB, NNMT, CCDC30, SIGLEC15, CC2D2A, PHKB, NREP, ARLN, SLC38A4, POU6F1, OCEL1, ENSA, WIPI1, ATXN1, THY1, ESPL1, CYTH2, DRC2, DTYMK, CYB5R5, AMH, JPT1, NUTM2A, ARMH1, SRPX2, IQCK, PIWIL2, C20orf96, MYO7B, PTGES3L, MORN4, RMI2, ERG28, KIFC2, PACS2, C6orf58, DBF4, MYL9, LIN9, KIF2C, ABR, CRADD, KCND1, NPHP1, RABEPK, PCYT2, DCAF4, CDA, PBXIP1, FMO3, LYPLAL1, STMP1, GIP, PDIA4, PSRC1, TEKTIP1, CLIC2, FAM78B, PIR, MKKS, RPS6KL1, CHCHD1, CDC25C, PRSS16, TMOD1, SH3PXD2B, PDLIM7, ZCCHC18, GPALPP1, SPSB2, NID2, AFAP1L1, TESMIN, HOXA1, TTLL9, LAYN, ALDH6A1, GCDH, NCAPG2, NFE2L3, LDOC1, LRRC7, CIART, UBE2D4, OSBPL5, OGDH, KPTN, ING5, DIO2, RUMY2, IFTAP, GRHPR, PHYKPL, STYXL1, BCL3, KIF23, OLR1, TXNIP, CKAP2L, CDC42EP1, NEXN, ARL2, RND2, LIMS2, HLA-DMB, GALK1, CEP112, GRK6, NDUFB10, SDR39U1, SAMD12, MSMO1, EMC9, MVB12A, PITPNM3, TST, PLGRKT, HAGH, SLC33A2, TLX2, ZSCAN30, AGPAT4, PSME1, PEX6, MECR, CBY1, MPST, PARVB, FLOT2, PABPN1, KCTD16, HACD1, NOVA2, DUS2, SV2A, LDHA, QTRT1, COL11A1, JHY, ANXA3, MAVS, NBR1, TMEM14C, TBC1D3D, PDE4DIP, TRIM46, DHRS11, CD37, SH3GLB2, PIK3IP1, LTBP3, FMN2, MTFR2, CCDC163, FN3K, GLYCTK, FLI1, GTF2IRD1, SLC2A12, PRC1, CHN1, SNRPN, C1RL, DHRS7B, FNDC11, POLR2J, SLC25A43, NEIL3, IKBKE, MFSD11, WDR35, PYROXD2, RANGRF, NDUFB3, ADAMTS12, DNAAF3, SYNGR1, PRKD1, CNPY2, COG5, CYB5D2, CATSPERE, DNAJC10, PPP1R35, ANTKMT, NIPSNAP2, TRADD, RP1, TMEM69, ZNF48, UBXN11, CFD, VPS45, REPS2, SFI1, B9D1, ABLIM3, SLC9D1, ARL6IP6, PPP1R7, PSMG4, KLRC2, ADRA1B, PCMTD2, HERC4, WNT16, TIMM13, LAMTOR5, CLDN3, CPNE1, LIX1L, CCDC138, PPM1F, SAP30, TMEM160, RBMS3, SAMD14, THOC6, SLC18B1, L3MBTL1, TMEM14B, CCL7, COQ7, PPIH, MMP2, CUTC, CBX7, TGIF2, CDON, DNAL4, SP140, ATOH8, PRDX5, PNKD, EGF, BIVM, OSBPL7, LTB, PAAF1, PAX8, PMPCB, GNB1L, SURF1, LENG8, FAM227B, SLC45A3, DECR1, SHLD1, DPY19L2, CNN1, CDC26, SACK1D, RAB5B, C6orf132, TMEM45A, RHPN1, KDM4D, DHRS1, IDI1, NUDT1, SCN9A, PSMB9, MYL6B, CCDC146, UBXN6, SLC2A6, FUZ, MYL12A, CSAD, CPED1, WRAP53, CKS1B, PARP8, WFIKKN1, ETV1, COL16A1, COX18, DBF4B, ZNF519, TCEAL4, CLSTN3, ADAM28, ARSA, IFIT2, FOXG1, STK16, MPV17, GAS2L3, E2F5, CENPT, SIRT4, LRRIQ3, HTATIP2, SFXN5, RTL3, SPC25, UCP3, PPP1R12C, CCDC167, RWDD2A, NOXA1, KANTR, ASB13, PIN1, ZNF837, AGAP2, DUT, UBL5, GLRX5, BST1, DALRD3, NCAPG, MIS18A, TRAPPC9, MAD2L1, RAPGEFL1, TMEM230, CCDC127, ZNF76, ATP5MC2, ODAD3, IQCE, ALDH3B1, MRPS24, RANGAP1, ME3, KDM5B, RHOBTB3, DCDC2, SLC39A11, SPPL2B, PKN3, MVD, SOWAHD, RNF26, CDCA2, SSPN, COA5, C1orf216, HOOK1, GSTM3, ISOC2, CISD1, DLG4, RARB, SFXN3, PFN2, NYAP1, RARRES2, LHPP, PNPLA4, KIF14, ZDHHC1, KIAA1328, LSM4, TMEM147, TPRA1, IFT140, GTF2H5, ARHGEF39, EVI2A, PGAP3, RNF5, PLCB3, NUTM2F, NCAM2, CUL4B, KIF5A, CACNA1G, LONP1, ADM5, CHMP2A, TCTN1, SLC38A6, KIAA0825, ZC3H6, MID1, MORN2, SNRPA, SLC9A3, TMEM132D, ECI2, RBM8A, SMYD2, KIF20A, FANK1, ERVW-1, ASIC3, GLIPR2, NIF3L1, CGNL1, DDX17, HYLS1, GBP1, ARL15, ARHGAP12, NUDCD2, FBXO36, CFAP44, PBK, ANK3, FLOT1, GLCCI1, SPA17, OSCAR, DYNC2LI1, NXNL2, IQUB, OR2W3, INTU, UBA7, NECTIN2, SNPH, TCEAL3, SLIT3, HIGD2A, MAF1, DNTTIP1, COL12A1, FKBP8, CACNG4, CEP44, GSTZ1, SPOCK3, PDK4, BCKDK, TUBA1A, FIBP, IFT80, NCAPH, NLRC5, PRKAG1, CDKN3, FARS2, B4GALNT4, MEIOC, UHRF1, RBL2, ARV1, TMEM240, ARHGEF33, PDK2, ARL6IP5, RNF7, C5orf46, NRTN, SMIM11, CCDC24, ABCD4, GRAMD1C, SPEF2, ACP6, CFI, MATN2, PPP3CB, TP53, SCAND1, PHYHD1, SWI5, ELF3, ACADS, HSPB1, ZSWIM7, CA9, COL5A2, GYG2, SLITRK3, CTXN1, ALG8, FSTL1, CD163L1, ELP5, SLC38A10, ACSF2, ZNF404, PBX2, SMDT1, CDK7, FBLIM1, KAT8, DENND2A, DTNA, TMEM25, SCD, ANKLE1, PPM1H, ETFDH, IFNE, ARFRP1, TMEM9, SUN2, FBXO17, ASPHD1, PARD3B, CTC1, C1orf54, RIDA, NEK2, PAIP2B, G2E3, ROGDI, EEFSEC, CIT, TMEM120A, C22orf39, ANXA1, CCM2, OR2T8, TCIM, HSD11B1L, DHRS12, SYT1, CPNE7, SAMTOR, CLEC2D, TRAIP, GLI2, TRAPPC6A, ZNF581, BABAM1, PXK, KHDC4, SNX29, CENPH, CFAP36, METTL3, PDIA2, SCLT1, CRTC1, SNX14, POP5, PPFIA3, WDSUB1, ZSWIM1, KCTD17, EIF2B4, CACNG7, COMMD6, LTBP1, SLITRK5, MMAB, LCTL, HSD17B4, LACTB, NAALADL2, SHC2, AKR1C3, RUVBL2, CXADR, KBTBD3, PCSK4, AKR7A3, ENTREP3, ZNF714, HMGB2, MAP3K7CL, ENDOV, IGFN1, RALGAPA2, HLA-F, PNPLA6, RPGRIP1L, AIG1, LTBP2, ST8SIA6, STON1, GAS2, MAGED1, GALNT7, TMEM38A, TSPAN18, SEC31B, ACOT13, GEMIN8, PTPRN, PPP1R1B, MPP4, CKAP2, AGER, CCDC88B, SPDL1

Column: Table1.xlsx-S6-Unnamed_1
Caption: Click here for additional data file
Genes (840): TBC1D13, FANCE, DSP, CTDSPL, KCNJ15, ERFE, XPR1, RUSC1, PEG10, PRPF4, SLC26A1, TPBGL, LMTK2, TNFRSF11A, SNTB2, STK4, HOXC5, FKBP5, ZNF695, TNKS2, AP1S3, EGLN3, NIPA1, NIBAN1, ZNF708, NXN, MAP1A, F2R, CEP164, EFCAB13, RHBDD1, DCAF17, USP4, BIK, STK32B, MMP16, POFUT3, TET2, KCTD9, ZNF562, GRIN3B, MAGEE1, INPP5F, GSK3B, RMND5A, GRHL1, PAPPA2, MICALL1, ZNF343, PELI2, SLC38A3, EMSY, GAREM2, RAD54L2, RBM12, PRPF8, OPHN1, SPIRE1, ONECUT2, PCDHAC2, GMEB2, DOP1A, MAP3K12, AARS2, POLK, PIP5K1A, IGFBP3, C5orf22, ZNF236, KCNIP3, APLP1, GNAQ, ARHGAP10, SNX2, PPCDC, RAD54B, FAXC, CLN6, MANEAL, DOCK5, CEP295NL, ASAP1, SEMA4D, ADCY9, PPM1L, PCDHGA12, GLIPR1, CYYR1, KIAA1549L, FAM168A, CNTNAP3C, EPN2, TMEM184C, WDR17, KIF16B, SPRYD3, CASP7, TGFBR3L, OSBPL10, HARBI1, ODR4, CMTM4, TCP11L1, DTD2, YPEL3, PLEKHA5, PRDM2, SLC4A7, TRPC3, TRPM7, PLEKHG5, NEU3, CACNB4, EFNA5, CCDC43, WDR41, SLC23A2, ALDH1L2, POLR3A, METTL8, ZNF813, SLC22A15, FCHSD2, CPNE8, ZNF527, PHF3, DHX34, SLC5A6, MOV10, PARM1, DISP2, TNFSF15, CARMIL1, NLRX1, HACE1, GAB1, TMEFF1, STRN, TNRC18, ZNF484, PRMT9, NCS1, SLC6A8, ZNF74, RAB39A, MEGF9, KMT5B, B4GALNT1, RAB14, GJD3, ATP6V1D, SETMAR, ZBTB14, YOD1, CNOT6L, RALB, ZNF668, ARFGEF2, SEC22A, DGKA, ACVR2B, CYSTM1, ANKRD44, ARFGEF3, KLF1, ASAH2, NEMP2, CNKSR2, BRAF, ANKRD18B, TMEM47, CARNS1, CCDC134, NT5C1B, IL24, UBE2H, RASA2, FMR1, PDE8A, SPIN4, ZNF197, YEATS2, PSME4, PRPF18, EHD3, DOT1L, SERPINE1, MKLN1, RAB23, M6PR, HSPA2, MOSPD1, STEAP2, ADAMTS6, RPS6KA5, NIN, IMPDH1, NFX1, FOXD2, RIBC2, PTPN4, TEX2, GNB4, LHX4, LRP11, MOB3A, CERS6, ARHGAP25, PDE4B, HOMER2, ZNF473, DTX3L, KLHL8, ZNF18, SPATA7, SLC36A1, SLC12A4, BANP, TOR3A, ADCY1, FNIP2, CCP110, TP73, RNF38, EEPD1, MTX3, MN1, HELLS, ZFP1, NDUFV2, SFXN1, SRRD, TXLNA, NFATC3, RBBP8, CAMSAP2, WASF2, PLCE1, VPS13C, KIRREL1, ABCG4, CCDC15, DSEL, AGAP1, DENND2B, CTPS1, OSBPL8, EMILIN3, PLXNA1, TCF12, FAM171B, SHROOM1, CEP250, CBX2, MFN2, NAP1L2, SIKE1, ESYT2, CPE, KLHL20, EXT1, POLR1A, ITSN2, ZNF699, PTPN14, FOXN3, STARD6, ZFP90, CDR2L, TIMM21, PLXNC1, DYRK2, CNTNAP3, RMC1, NBPF14, KIF3B, L3MBTL3, NBPF12, ZNF583, SETD7, FOXK1, EPHB4, DUSP18, RCOR2, AHCTF1, MGRN1, ZNF311, EPB41, OSBP2, GALNT18, PRKD2, DCTN5, GABPB2, SLC28A3, MYO1E, MAL2, RB1, RBP4, KDM2B, CIC, SLC37A3, NPR1, ZFP28, PPM1E, MINK1, NHS, ZNF324B, NRIP1, ANKRD26, F8A1, SMG6, WDR91, TMEM209, IL12RB1, RBPMS2, ANKRD6, DAPK1, ELOVL7, IGFBPL1, IGF1R, STPG1, UBR1, DKK1, EEA1, PITPNM2, SLC16A12, XK, ITPR3, C3orf70, WSB2, POU4F1, GMEB1, CASP2, TBXA2R, NSD1, MESP1, VGLL4, CAMSAP1, MYO1D, CNNM3, SAMD5, DUSP16, CLCC1, MYO1B, SPATS2, SDC2, SLFNL1, PGAP4, KAT2B, RIC1, GDAP2, RTTN, COMP, SMG7, SFMBT1, MAST3, DPYSL5, ANKRD36B, SMG9, PCDHAC1, PI4K2A, TMEM215, RGPD8, ZNF335, C2CD3, KDM4B, KRR1, DIP2C, POPDC1, TMTC3, MSI1, RHOF, IPO7, ZNF417, STK24, ZNF677, IGHMBP2, LRP3, BRSK2, UBR3, STXBP1, ROCK1, ENHO, ARHGAP42, SMO, SUMO4, RCBTB1, PSD4, ADAMTS15, ADGRL2, NAP1L5, FICD, AKAP11, HIPK1, FOXP4, NCOA2, ALMS1, LRP12, TSHZ1, ZBTB7B, ZNRF2, NFATC1, RAVER2, POGK, GNL3L, LATS1, HKDC1, SYTL1, ZC3H18, PUSL1, ASNS, GPRC5A, NTF4, JAK2, TMEM229B, LRRC57, HTRA4, STIM2, LYPD6, MNX1, SLC10A7, HSPA8, SERPIND1, OXSR1, ADGRL3, LHX9, VSIG2, SYNJ1, SRRM3, CEP83, TRIM68, LIMS4, TMEM131L, ISM2, ZNF774, PEAK1, ANKHD1, ATAD2B, TSC22D2, PPP1R10, SPECC1, GOLGA6L10, PLAC8, KL, NOTCH3, ZNF569, IPPK, IGSF3, SALL1, JADE3, PNPO, SLC25A16, CFAP144, PTBP3, ZFHX3, PHRF1, CNKSR3, FOXE1, ATAD1, LPAR3, CCDC82, MIMS2, APBB3, DDAH1, BRD10, KRT19, AP4E1, SIPA1L1, RGS12, MED13L, CCDC148, GRAMD1B, CERS5, DIAPH1, ESR2, MAP6, FAM149A, OXCT2, GUF1, MERTK, NBPF10, CNOT6, MYO5A, SRPK2, IRGQ, MYCL, DCAF12, PLEKHA1, DSG2, DZIP1L, GPR146, VWA8, TMOD3, MTHFD1L, ZNF114, STXBP3, RDH13, DNAJC21, ZNF662, RGS4, GASK1B, ZFR, AREL1, MED20, PVR, GATAD2A, NHLRC1, LRRC71, ARHGAP20, TCAF2, ROR1, ANKH, ZNF518A, HSDL2, FAM234B, BRD4, NAA50, NECTIN3, MFAP3L, ZNF816, GPHN, FAM117B, WRAP73, IBA57, MYO6, DLST, TMEFF2, MAPK7, OTULIN, TPPP, CRACD, EIF5B, PPL, PKNOX1, PSG5, SHROOM3, CCDC90B, E2F8, SLC2A1, RASSF5, OR10A3, LMCD1, SLC5A3, SS18L1, PPME1, GKN2, SRGAP1, NACC2, RBM12B, RPS6KA1, FNBP1L, B3GAT2, DCP1B, STARD9, TACC1, BAIAP2L1, PRCD, CD8A, ANKRD18A, LIFR, SGPP2, BMP4, RREB1, SENP6, PAQR7, CPT2, PDE7A, MAMDC2, ADPRH, HPCAL4, MED12L, FOSL2, CHML, ARAP1, TLE4, MAP4K4, RAB3GAP1, GYG1, LNPEP, LIMA1, TBC1D9, UTP20, PRKCQ, MPRIP, TMEM168, PLEKHA8, STRIP2, NFYA, ZNF548, CEP76, EML2, DDI2, CASKIN1, CHRD, TAF5L, MAST2, LYPLA1, MMS22L, ARHGEF26, MSN, TMEM268, MAPK8, CASK, ATG4A, MYCT1, RUBCN, DLG5, RXRA, TULP3, HSD17B12, PRDM15, AKAP1, TANGO2, ZNF37A, CDYL2, NOS1AP, FRMD5, NCKIPSD, TCOF1, COL25A1, PLCD3, SLC4A4, ANO7, KIF5C, CHD9, GPD1L, ADCK2, PHLPP1, MGA, DOCK4, SETBP1, ALAS1, TAS2R31, CBLB, NBPF9, SLC2A3, TMEM121, EPOR, UHRF2, PUS3, PAQR3, GABRQ, ARHGAP21, FOXJ2, TMEM65, EMILIN1, DERA, PARD3, RALGAPB, SIMC1, PLEKHM3, TOP3A, PSCA, CD33, YAP1, TSPAN5, FRMPD3, DICER1, TEAD3, CLMN, MGAT5, STAM, PPP1R13B, UBE3C, SCML2, CHERP, DISP3, PPP2R5A, MYORG, SLC35F5, GM2A, AUTS2, FMNL2, XPC, MICAL2, LPAR1, ELOA, ATL1, MAP3K9, FZD3, RGPD5, PUM3, ATP2B4, AHDC1, TCF20, USP46, SHPK, LYPD5, PFKFB2, ZC2HC1C, EFNA2, TGFB3, NABP1, C17orf58, SIGMAR1, CDC42EP3, SYNE2, SP100, MET, GK, RNF14, PRICKLE2, SUSD5, ZKSCAN2, DGCR8, PDK3, CREB3L2, LIMD1, MYO18A, ZNF407, STC1, BDP1, PRRC2B, RIPPLY3, TMEM63B, TLR4, TMEM131, RGL4, MAP3K3, RANBP9, ZNF765, FCHO2, SNX15, SLC8A1, BACH1, ADAM23, PTPN13, TNRC6C, NOTCH2NLA, PLK2, NXPH2, MOB1B, SCD5, B4GALT6, TTPAL, PCDHGB2, AFF1, ZNF485, TFEC, PCNX4, LDB3, DMRTA1, MTSS2, PLXNB2, ZNRF1, PHGDH, MON2, SRGAP2B, FAM120AOS, ATP8B1, RICTOR, NBPF26, C1orf74, ALDH3A1, RASAL2, MED15, ANGPT2, ARHGEF11, TMEM33, BMP2K, UHMK1, TMEM121B, BBS4, CHORDC1, SNTA1, RUFY2, ENO2, WNK1, HIP1R, IQCB1, CERS2, UNC13B, SPATA31H1, CCDC88C, STRADA, ZNF347, FAM20B, SANBR, KMT2C, SLC48A1, RANBP10, DNAJC1, ABCC4, NPAT, KIF1B, TBC1D8, LCOR, CD46, MTMR9, MLXIP, BRWD1, ZCCHC12, AKAP9, TM7SF3, PHTF2, ZNF841, SLC40A1, ZNF282, UCP2, MID2, ACP7, PLXNB1, GCNT3, FGF12, PAK1, ADGRF5, TEAD1, LDB1, USP37, SPOPL, RAB40C, ZNF470, SYT16, VLDLR, CD24, ZDHHC5, PCDHB2, THAP6, PRR14L, ZNF341, FLCN, CXCR6, FANCA, GARIN2, CFAP45, CIMIP2B, PDE12, NRROS, INSR, HPS5, ACTBL2, SOBP, VAPB, TIAM1, KCNQ5, CTBP2, PDPK1, REV3L, GREB1L, KIAA1755
